Source: Rummagene, which extracts columns of genes from supplementary tables. Genes are given as human symbols even where the study used another organism, and not in the table's order.

Genes (1515): A4GNT, AADAC, ABCA13, ABCB1, ABCB5, ABCC9, ABCG4, ABHD3, ABHD6, ABI3, ABL2, ABLIM1, ABLIM2, ACAA2, ACACB, ACAD9, ACADL, ACBD7, ACE, ACKR3, ACKR5, ACO2, ACSL1, ACSM4, ACSM5, ACSS2, ACTA1, ACTBL2, ACTG2, ACTN2, ACVRL1, ACYP2, ADAM11, ADAM32, ADAMTS1, ADAMTS13, ADAMTS2, ADAMTSL5, ADGRF5, ADGRG3, ADGRL4, ADGRV1, ADHFE1, ADIPOQ, ADM, ADM2, ADRA2B, ADRA2C, ADRB2, ADRB3, ADSS1, AFF3, AFP, AGBL3, AGL, AGPAT2, AGR2, AGTPBP1, AGTR1, AGTR2, AHRR, AIRE, AK1, AK8, AKR1B10, ALB, ALDH1A1, ALDH1L2, ALDOA, ALK, ALKAL2, ALOX15B, ALOX5, ALPK1, AMDHD1, AMIGO2, AMN, AMOTL1, AMPH, AMY1A, AMZ2, ANGPTL5, ANK1, ANKK1, ANKRD1, ANKRD2, ANKRD29, ANKRD33B, ANKRD34C, ANKRD55, ANKRD9, ANO1, ANO4, ANO8, ANPEP, ANTKMT, ANXA8L1, AOC1, AOX1, APCDD1, APCDD1L, APOA1, APOA4, APOB, APOBEC2, APOF, AQP3, AR, ARC, AREG, ARHGAP22, ARHGAP36, ARHGAP44, ARHGAP8, ARK2C, ARL3, ARMC3, ARRDC2, ART4, ARTN, ASAH2, ASB10, ASB11, ASB14, ASB15, ASB18, ASB2, ASB4, ASCL1, ASCL4, ASIC5, ASPA, ASPH, ASPM, ASPNAT, ATP10B, ATP1B4, ATP5F1C, ATP5F1D, ATP5F1E, ATP5IF1, ATP5MC1, ATP5ME, ATP5MF, ATP5MG, ATP5MK, ATP5PB, ATP5PD, ATP5PF, ATP5PO, ATP6V1G3, ATP8A2, AVPR2, AXDND1, B2M, BAG3, BCAS1, BCL2L10, BCORL1, BDKRB1, BDKRB2, BEST3, BFSP1, BHLHE23, BHLHE40, BHLHE41, BHMT2, BMP15, BMP3, BMP4, BNIP3, BPIFB2, BPIFB3, BPIFB4, BPIFB6, BRINP2, BRSK1, BTG2, C1QC, C1QTNF3, C1QTNF7, C1QTNF9B, C1S, C2CD4C, C4A, C7, C8G, CA2, CA4, CA8, CA9, CACNA1C, CACNA1S, CACNG3, CADM3, CADPS, CALB1, CALB2, CAND2, CAPN3, CAPN6, CAPSL, CARD8, CARNS1, CASQ2, CASR, CASS4, CASTOR2, CAV1, CAV2, CAV3, CAVIN1, CAVIN4, CBS, CCDC112, CCDC148, CCDC152, CCDC160, CCDC17, CCDC57, CCDC92B, CCK, CCM2L, CCNO, CD164L2, CD244, CD247, CD36, CD38, CD3D, CD3E, CD63, CDH19, CDH20, CDH23, CDH3, CDH4, CDH6, CDH8, CDH9, CDIP1, CDK18, CDKL5, CDKN1A, CDKN1C, CDO1, CEBPB, CENPF, CENPV, CEP85, CERS6, CFAP100, CFAP126, CFAP70, CFAP77, CFC1, CFD, CFH, CFTR, CHAC1, CHAT, CHCHD10, CHCHD2, CHGA, CHKA, CHRNA4, CHRNB3, CHRNB4, CHRNG, CHST9, CILP2, CISD3, CITED2, CKMT2, CLCN1, CLCN2, CLDN1, CLDN10, CLDN11, CLDN14, CLDN19, CLDN25, CLDN3, CLEC14A, CLEC19A, CLEC5A, CLIC5, CLMN, CLOCK, CLPX, CLU, CMYA5, CNDP1, CNKSR1, CNP, CNR1, CNR2, CNTF, CNTN2, CNTN5, CNTNAP4, COCH, COL28A1, COL4A3, COL4A4, COL4A5, COL4A6, COL6A1, COL6A2, COL6A3, COL6A6, COMP, COQ10A, COQ8A, COQ9, CORO2A, CORO6, COX17, COX4I1, COX5A, COX6A1, COX7B, COX7C, COXFA4, CPLX4, CPM, CPN1, CPN2, CPNE7, CPNE9, CR2, CRAT, CRB1, CREG1, CRH, CRHR1, CRIM1, CRIP1, CRISPLD2, CRLF2, CRYAA, CSMD1, CSRP1, CSRP3, CSTA, CTAGE1, CTNNA3, CTSA, CTSG, CYB561, CYCS, CYP1B1, CYP27C1, CYP2C18, CYP4F11, CYP4V2, CYSRT1, DAW1, DBNDD2, DCBLD1, DCDC2, DCT, DCX, DDC, DDIT4, DDX4, DDX43, DECR1, DEFB4A, DENND5B, DHH, DHRS7C, DIRAS1, DIRAS2, DKK4, DLG2, DLGAP1, DLGAP2, DLK2, DLX2, DMBX1, DMGDH, DNAJA4, DNAJB13, DNAJB5, DNASE1L3, DOK5, DOT1L, DPEP1, DPP4, DPP6, DPT, DPYSL4, DRAXIN, DRC11, DRC12, DRC7, DRC9, DRD3, DRP2, DTNA, DUOX1, DUOXA2, DUSP1, DUSP10, DUSP15, DUSP26, DUSP28, DUSP8, DYSF, E2F2, ECH1, ECM1, EDA2R, EDIL3, EDN1, EDN2, EEF1A2, EFEMP1, EGF, EGFL7, EGLN1, EGLN3, EHBP1L1, EIF4EBP1, ELAPOR2, ELFN1, ELN, ELOVL2, ELOVL3, ELOVL4, EMCN, EMID1, EML1, ENPEP, ENPP1, ENPP6, ESPNL, ETFRF1, ETNPPL, EVA1C, EXTL1, F2RL3, F8, FABP3, FABP5, FABP9, FAHD1, FAM124A, FAM131B, FAM135B, FAM13A, FAM180A, FAM181A, FAM43A, FAT3, FBLN5, FBXO32, FBXO40, FCN3, FEM1C, FER1L5, FGF13, FGF19, FGF3, FHIP1A, FHL1, FHL2, FHOD1, FIGNL2, FKBP5, FLI1, FLVCR2, FMC1, FMO3, FOS, FOXD1, FOXG1, FOXN4, FOXO6, FOXS1, FRAS1, FREM2, FRMD5, FRMD8, FRMPD4, FRY, FSCN2, FSD2, FSHR, FSTL3, FSTL4, FSTL5, FUT9, FXYD2, FYB2, FYCO1, GABBR2, GABRA2, GABRE, GABRG2, GABRP, GABRQ, GAD1, GADL1, GAMT, GAP43, GAPDH, GATA2, GATB, GATM, GBE1, GBP1, GCG, GCGR, GCLC, GDAP1L1, GDF15, GDF9, GEM, GFAP, GFRAL, GIPR, GJA4, GJB1, GJB2, GJD2, GLDN, GLP2R, GLRB, GMPR2, GNG11, GOLGA7B, GOT1, GPAM, GPC3, GPD1, GPHN, GPIHBP1, GPNMB, GPR132, GPR143, GPR148, GPR158, GPR37, GPR37L1, GPR6, GPX3, GRAMD2A, GRAP2, GRB14, GREM2, GRHL2, GRIA3, GRIK2, GRIK3, GRIN2C, GRIN3A, GRIP2, GSDMA, GSG1L2, GSN, GSTT1, GTPBP3, GUCA1B, GUCY2D, H2AJ, H2BC17, H3C1, H4C15, H4C4, H4C9, HACD1, HADHA, HADHB, HAL, HAND1, HAND2, HAPLN2, HAS3, HBEGF, HBZ, HCN1, HDC, HEBP2, HECW1, HELT, HEPACAM, HGF, HIBCH, HIF1A, HIGD1C, HLF, HMGCS2, HOGA1, HOMER1, HOMER2, HOXB7, HOXC10, HOXD12, HPD, HPDL, HPGD, HPGDS, HPX, HRAS, HRH3, HS3ST1, HS3ST2, HS3ST6, HS6ST3, HSDL2, HSPB1, HSPB9, HTR1A, HTR4, HTR7, HTRA1, HTRA3, ID1, ID4, IDH3B, IFI27L2, IFI6, IGF2, IGFBP7, IL12RB1, IL15, IL17A, IL17F, IL18, IL2RA, IL33R, IL36R, IL6R, IL7R, INA, INHA, INSC, INSYN1, IP6K3, IQCM, IQUB, IRF1, IRF9, IRS2, IRX1, IRX2, IRX3, IRX4, IRX5, IRX6, ISLR, ISLR2, ITGA2B, ITGAD, ITGB4, ITGBL1, JAKMIP1, JAM3, JAML, JPH1, KBTBD12, KBTBD13, KCNA1, KCNAB1, KCNB2, KCNC2, KCNC4, KCNE3, KCNG3, KCNH2, KCNH5, KCNH7, KCNIP1, KCNIP2, KCNJ2, KCNJ3, KCNK13, KCNQ1, KCNQ5, KCNS1, KCNS2, KCNT1, KCNU1, KCTD16, KCTD17, KIAA0040, KIAA0513, KIF12, KIF19, KIF24, KIF2C, KIFBP, KIRREL3, KLF10, KLF11, KLF13, KLF15, KLF9, KLHDC3, KLHDC8A, KLHDC8B, KLHL29, KLHL3, KLHL30, KLHL32, KLHL33, KLHL34, KLHL35, KLHL38, KLHL41, KREMEN1, KRT10, KRT6A, KRT9, LACC1, LAD1, LAMA2, LAMA3, LAMB2, LAMC1, LARGE2, LDB2, LDB3, LDHA, LDHD, LECT2, LEPR, LGALSL, LHFPL5, LHX1, LHX5, LIF, LIPI, LIPT2, LMCD1, LMNB1, LMOD1, LMOD2, LMOD3, LMTK1, LNP1, LONRF2, LOXHD1, LPAR3, LPIN1, LRFN2, LRIT3, LRRC14B, LRRC2, LRRC23, LRRC30, LRRC66, LSMEM1, LUZP2, LVRN, LYG2, MADCAM1, MAF1, MAK, MAL, MALRD1, MAMDC2, MANSC4, MAP1LC3A, MAP3K15, MAP3K20, MAP3K6, MAP3K8, MAP7, MAP7D2, MAPRE1, MARCHF3, MAS1, MATN2, MB, MBNL2, MBP, MC1R, MCF2, MCF2L, MCIDAS, MCL1, MCMDC2, MCRIP2, MDH1, MDH2, ME3, MEGF10, METTL21C, MFAP3L, MFRP, MGARP, MGP, MICALL1, MICOS10, MIMS1, MINAR1, MITF, MKI67, MLANA, MLC1, MLF1, MLIP, MLN, MLPH, MMD2, MME, MMP13, MMP9, MMRN1, MOBP, MOCOS, MOGAT2, MORN3, MORN5, MPC1L, MPND, MPZ, MRAP, MRAP2, MRC1, MRPL12, MRPL34, MRPL57, MRPS12, MRPS24, MSANTD1, MSS51, MST1, MSX1, MT3, MTERF2, MTFP1, MTHFD2, MTMR11, MTMR7, MTSS2, MTUS1, MUC13, MUC2, MUSTN1, MYBPC1, MYBPC2, MYBPHL, MYF5, MYH11, MYH13, MYH7, MYL11, MYLIP, MYLK2, MYLK4, MYMK, MYO16, MYO18B, MYO3A, MYO7B, MYOC, MYOCD, MYOG, MYOM2, MYORG, MYOZ3, MYPN, MYT1, MYT1L, NAALAD2, NALF1, NAV3, NDP, NDRG1, NDST4, NDUFA1, NDUFA11, NDUFA12, NDUFA13, NDUFA5, NDUFA6, NDUFA7, NDUFA8, NDUFA9, NDUFAB1, NDUFAF3, NDUFAF8, NDUFB1, NDUFB10, NDUFB11, NDUFB2, NDUFB3, NDUFB5, NDUFB6, NDUFC2, NDUFS1, NDUFS3, NDUFS6, NDUFS7, NDUFS8, NDUFV1, NDUFV3, NEB, NEBL, NECAB2, NEFH, NES, NEU2, NFKBIA, NGEF, NHSL1, NIM1K, NIN, NKX2-1, NKX2-3, NKX2-5, NKX6-3, NLGN1, NMB, NMNAT2, NMNAT3, NMRK2, NODAL, NOL4L, NOS1, NOS1AP, NOX3, NOX4, NPTX1, NPW, NPY, NPY1R, NPY5R, NR1D1, NR1D2, NR4A1, NR4A2, NR4A3, NRAP, NRG3, NSG2, NT5C1A, NT5DC2, NT5DC3, NTN1, NTN4, NTS, NXNL1, NYAP2, OBSCN, OBSL1, OCA2, OGDH, OGFRL1, OLAH, OLFML1, OLFML2A, ONECUT2, ONECUT3, OPLAH, ORAI1, OSBP2, OSBPL1A, OTOG, OTUD1, OTUD7A, OXTR, P2RX7, P2RY1, P2RY10, P2RY2, PABPC4, PACRG, PACSIN1, PADI3, PAK1, PAK6, PALM, PASD1, PAX1, PCOLCE2, PCP4L1, PCSK1, PCSK4, PCYOX1, PDE1B, PDE4C, PDE4D, PDE5A, PDE7B, PDGFRL, PDHA2, PDK3, PDK4, PDLIM3, PDLIM5, PDRG1, PEBP4, PENK, PERM1, PFKFB1, PFKM, PGAM1, PGBD5, PGK2, PGM1, PGM5, PHF24, PHKA2, PHKG1, PHOSPHO1, PHOX2B, PHTF2, PHYHD1, PHYHIPL, PI16, PIGBOS1, PIK3IP1, PIK3R1, PIK3R6, PIP4K2A, PIPOX, PITPNA, PITX3, PJVK, PKD1L2, PKHD1, PKIG, PKLR, PLAT, PLB1, PLBD1, PLBD2, PLCD4, PLEK2, PLEKHA5, PLEKHG1, PLEKHM2, PLEKHO1, PLEKHS1, PLG, PLIN4, PLIN5, PLLP, PLP1, PLP2, PLPP7, PLPPR5, PLS1, PLS3, PLSCR1, PLSCR5, PLXDC2, PLXNA2, PM20D2, PMEL, PMP22, PNOC, PNPLA2, PODN, PODXL, PODXL2, PON1, POU3F1, POU3F2, POU3F4, POU6F2, PP2D1, PPARGC1B, PPDPF, PPEF1, PPIL6, PPL, PPM1A, PPM1L, PPP1R1A, PPP1R1B, PPP1R27, PPP1R3A, PPP1R3C, PPP3CA, PRAM1, PRDM6, PRG4, PRKAB2, PRKAR2B, PRKCB, PRKCH, PRKN, PROB1, PROCA1, PROKR1, PROX2, PRR5, PRRT1, PRSS23, PRSS57, PRUNE2, PRX, PSD2, PTGDS, PTGES3L, PTGS2, PTK6, PTP4A3, PTPN9, PTPRB, PTPRM, PTPRO, PTPRR, PTPRZ1, PXDNL, RAB17, RAB26, RAB31, RAB36, RAB38, RAB3C, RAD21L1, RAD54B, RALY, RAMP2, RANBP3L, RAP1GAP, RAPGEF4, RAPGEF5, RARRES1, RASD1, RASD2, RASGRF1, RASGRF2, RASL10A, RASL10B, RASL12, RASSF7, RASSF9, RBM38, RCSD1, RDH10, RDH16, REEP6, REN, RETREG1, RFESD, RFX6, RGCC, RGS11, RGS16, RGS20, RGS22, RGS4, RGS5, RGS6, RGS7, RHCG, RHOBTB3, RHOC, RHOF, RHOV, RILP, RILPL1, RIPOR2, RIPPLY3, RLN3, RNF144B, RNF168, RNF207, RNF222, RNF223, RNF32, ROPN1L, RORC, RP1, RPL3L, RPL8, RPRM, RPS3A, RSKR, RSPO1, RTN1, RTN4RL1, RUNDC3A, RYR3, S100A12, S100A6, S100B, S1PR4, SACK1A, SACS, SAMD14, SARDH, SARM1, SAT1, SBK2, SBK3, SBSPON, SCARA5, SCG2, SCHIP1, SCLT1, SCN2A, SCN3B, SCN4A, SCN4B, SCN5A, SCRG1, SCTR, SDCBP2, SDHA, SDK2, SDR42E1, SEBOX, SELE, SELENOW, SELP, SEMA6C, SEMA7A, SEPTIN3, SERTM2, SESN1, SESN2, SEZ6, SEZ6L, SFRP5, SFTPA2, SGCA, SGCB, SGK1, SH2B1, SH2D2A, SHISA4, SHISA6, SHISAL1, SIM1, SLAMF1, SLC13A1, SLC14A2, SLC16A12, SLC16A3, SLC17A8, SLC18A3, SLC19A2, SLC19A3, SLC1A3, SLC22A3, SLC25A12, SLC25A30, SLC25A34, SLC25A4, SLC25A42, SLC26A4, SLC26A7, SLC26A9, SLC27A1, SLC35D3, SLC35G1, SLC37A4, SLC38A4, SLC43A2, SLC45A2, SLC47A2, SLC48A1, SLC4A10, SLC4A5, SLC51B, SLC5A11, SLC6A11, SLC6A15, SLC6A17, SLC6A4, SLC6A8, SLC7A2, SLC9A2, SLC9A4, SLCO1A2, SLCO1B1, SLCO2A1, SLIT1, SLITRK1, SLITRK6, SLN, SMAD4, SMIM24, SMIM38, SMOC2, SMOX, SMPD1, SMPX, SMTNL1, SNAP91, SNCA, SNCB, SNPH, SNTA1, SNTG1, SOCS3, SOD2, SORBS1, SOX10, SOX18, SP5, SPAM1, SPATA22, SPINK5, SPINT4, SPOCK1, SPP2, SPTSSB, SQSTM1, SRCIN1, SRD5A2, SRRM3, SSPN, SSTR1, SSTR4, SSX2IP, ST3GAL6, ST6GAL1, ST6GALNAC4, ST6GALNAC6, ST7, ST8SIA1, STAB2, STAP2, STBD1, STK17B, STK39, STMN2, STMN3, STON2, STOX1, STRA6, STRIP2, STUM, STYK1, SUCLG1, SUCNR1, SULT1E1, SVOP, SYCE3, SYNDIG1, SYNGR3, SYNJ2, SYP, SYPL1, SYPL2, SYT14, SYT4, SYT9, TACR2, TACSTD2, TAFA3, TAGLN, TAMALIN, TAPBP, TAPBPL, TARP, TBX10, TBX20, TBX21, TCAP, TCEA3, TCF15, TCHH, TCN2, TDRD1, TECRL, TEK, TEKT3, TENT5B, TENT5C, TESC, TESPA1, TFAP2A, TFAP2B, TFCP2L1, TFEB, TFPI2, TGM2, THSD7A, THY1, TIFA, TIMCC, TIMM10, TINAGL1, TIPARP, TLCD2, TLL2, TLR5, TM4SF1, TM6SF1, TMC2, TMC5, TMEFF1, TMEM109, TMEM117, TMEM120A, TMEM132C, TMEM140, TMEM141, TMEM196, TMEM240, TMEM244, TMEM252, TMEM255A, TMEM255B, TMEM272, TMEM35B, TMEM37, TMEM38A, TMEM52, TMEM82, TMEM98, TMOD4, TMPRSS2, TMPRSS7, TMSB15B, TNFRSF13B, TNFRSF25, TNFRSF6B, TNMD, TNNC2, TNNI2, TNNT2, TNNT3, TNR, TNXB, TOB1, TOM1, TOM1L1, TOP2A, TP53TG5, TPI1, TPM1, TPM2, TPPP3, TRARG1, TRDN, TRIM10, TRIM36, TRIM63, TRIM71, TRPC6, TRPM1, TRPM3, TRPM8, TSC22D4, TSPAN10, TSPAN13, TTC24, TTLL6, TTLL9, TTN, TTPA, TUBAL3, TUBB2B, TUBB6, TULP1, TYRP1, UBE2B, UCKL1, UCP3, UGP2, UGT1A1, UGT8, UMODL1, UNC13A, UNC13D, UPK1B, UQCC5, UQCR10, UQCR11, UQCRB, UQCRC1, UQCRFS1, UQCRHL, UQCRQ, USP2, USP43, VASH1, VCAN, VEGFD, VILL, VIPR2, VIT, VSIG1, VSTM2A, VWC2, VWF, WDR31, WHAMM, WIPF1, WIPF3, WNT16, WNT3, WNT3A, WNT4, WNT6, WNT9B, XDH, XG, XKRX, YDJC, YIPF7, YJEFN3, YPEL2, ZBTB20, ZBTB32, ZFYVE28, ZIC1, ZIC2, ZNF366, ZNF385C, ZNF536, ZP4, ZPLD1
Column: 12864_2025_11654_MOESM4_ESM.xlsx-Stage2-Table_S2_The_Identification_and_K-means_clustering_of_stage-specific_genes

Genes (427): ABCC4, ABCD4, ABHD8, ABTB3, ACAN, ADAMTS3, ADAMTSL2, ADGB, ADRA2A, AGRP, AK5, ALCAM, ALDOA, ALX1, ALX4, AMIGO2, ANKFN1, ANO6, APCDD1L, APOA1, ARG2, ARHGAP8, ARHGEF5, ARMH4, ASB4, ASB9, ASIC2, ASIP, ASPG, B3GNT7, BAALC, BAMBI, BCL11B, BMP2, BMP7, BMP8A, BMPER, BNC1, BTBD17, C1QTNF2, C1S, CABP7, CACFD1, CACNA1B, CACNG5, CADM2, CALB2, CALCR, CALN1, CBS, CCN1, CCN2, CCN3, CD109, CD24, CD4, CDH1, CDH3, CFAP69, CHADL, CHL1, CHRM2, CIAO3, CKB, CLCN1, CLEC18B, CLEC3A, CLVS2, CMPK2, CNMD, CNNM1, CNTN3, CNTNAP5, COL11A1, COL18A1, COL20A1, COL2A1, COL9A1, COL9A2, COL9A3, CPA6, CPLX1, CPNE4, CPZ, CRABP1, CRHBP, CRISP2, CRISPLD2, CRYAA, CRYBG2, CSGALNACT1, CSMD3, CUX2, CYCS, CYFIP2, CYP51A1, CYTL1, DACT2, DDAH1, DHCR24, DIO3, DIPK1C, DIRAS2, DLX5, DNAH11, DNAJA1, DRD4, DSCAML1, DUSP29, EFCAB6, EFHD2, ELAVL2, EMB, EN1, ENPP6, ENTPD2, EPCAM, EPHB1, EPYC, ETV4, FABP7, FADS2, FAM124A, FAM135B, FAM163B, FAM169A, FAM180B, FANCB, FBLN7, FCN3, FGF5, FGF8, FGFR2, FGFR3, FKBP5, FOXA2, FOXC2, FOXE1, FOXI3, FRMPD3, FST, FYB1, GABRA2, GABRA5, GABRB3, GABRG1, GAD1, GALNT16, GAREM2, GATA3, GATA5, GCH1, GCNT1, GDF5, GDPD2, GDPD4, GFRA1, GFRA3, GJA1, GJB2, GLDC, GLIPR1, GLIS1, GPC6, GPD1, GPIHBP1, GPM6A, GPR132, GPR37, GREM2, GRIA4, GRIK2, GRIP1, GRM3, HAPLN1, HBE1, HMGCS1, HOXC10, HOXC8, HOXC9, HPSE2, HPX, HS3ST3A1, HS3ST6, HS6ST3, HSD3B1, HSPA8, HSPH1, HTR1B, HTR1E, IDI2, IGFALS, IGFN1, IGSF11, IHH, IL12RB2, IL16, IL17REL, IL23R, INHBB, INSIG1, IRX1, IRX2, IRX3, IRX4, IRX6, KCNA1, KCNA3, KCNC2, KCNH7, KCNK7, KCTD14, KCTD17, KIAA1210, KIAA1549L, KIF1A, KIF26B, KIF6, KLF9, KLHL35, KRT18, KRT8, LAMA1, LDHA, LGALS3, LHX9, LRATD1, LRP1B, LRP8, LRRC15, LRRC30, LRRIQ1, LSS, LTBP1, MAK, MAL2, MAP6, MAP7, MASP1, MATN1, MATN3, MATN4, MEIS2, MEPE, METTL23, MFAP5, MKX, MMP27, MOB3B, MPZL2, MPZL3, MSX1, MSX2, MTSS1, MTTP, MUSTN1, MYB, MYL10, MYO1H, NCAM2, NDNF, NEFM, NELL2, NETO1, NEU2, NKX3-2, NODAL, NPM3, NPR3, NPY, NRIP2, NSDHL, NTRK2, NTSR1, NXPH2, ODAD2, OPN3, OSBPL6, OSTN, P2RX3, PACSIN1, PAH, PAK1, PAPPA2, PAPSS2, PAX1, PCNX2, PDE1B, PGK2, PGPEP1, PGR, PHACTR1, PHLDA1, PLCXD1, PLEKHG1, PLEKHH1, PLPP4, PLPPR1, PLSCR5, POU3F3, POU6F2, PPP1R3C, PPP4R4, PRELID3A, PROX2, PRTG, PTCH2, PTCHD4, PTN, PTPRO, PVALB, RAB3C, RALYL, RAPGEF4, RASSF10, RBPJL, RFLNA, RGS8, RIPK4, RNF182, RNF217, ROR2, RP1L1, RSPO1, RSPO2, RUNX2, RUNX3, SCD, SCML4, SCN11A, SCNN1D, SCUBE3, SDC3, SEMA3E, SERPINB2, SFRP4, SHH, SHISA2, SHISA6, SHISA8, SHISAL1, SHOX2, SIM1, SIPA1L2, SKAP1, SLC13A3, SLC14A2, SLC15A1, SLC16A12, SLC16A3, SLC17A9, SLC1A3, SLC25A30, SLC25A4, SLC25A48, SLC30A8, SLC35G1, SLC39A8, SLC5A6, SLC6A17, SLC7A11, SLC7A4, SLITRK4, SMOC1, SNCG, SNORC, SOSTDC1, SOX9, SQLE, SRRM4, SSC4D, SSTR5, STARD4, STARD5, STC2, STEAP3, STK32B, STMN4, STX1A, SUSD5, SV2B, SYTL5, TACR1, TAFA1, TAFA2, TAGAP, TBX5, TCAP, TCHH, TENM1, TFCP2L1, THBS1, TMEFF1, TMEM200C, TMEM215, TMEM9, TMPRSS2, TNC, TNFRSF11B, TPD52L1, TRABD2A, TRPC3, TRPM5, TRPV4, TSTD1, TULP1, UCP3, UNC13C, UNC5C, UNC79, VEPH1, VGLL1, VIPR1, VIT, VNN2, WDR64, WFIKKN1, WIF1, WNT2B, WNT3A, WNT9B, WT1, WWP2, ZDHHC22, ZIC3, ZNF385C, ZNF804B
Column: 12864_2025_11654_MOESM4_ESM.xlsx-Stage3-Table_S2_The_Identification_and_K-means_clustering_of_stage-specific_genes

Genes (1282): A2M, AANAT, ABCC9, ABHD3, ABLIM1, ABLIM2, ABTB3, ACAT2, ACKR3, ACLY, ACOT8, ACSBG1, ACTBL2, ACTG1, ACTL6A, ACVRL1, ADAM11, ADAMTS14, ADAMTS2, ADGRG3, ADHFE1, ADRA2A, AFAP1L1, AFF3, AGO2, AGTR2, AHRR, AKAIN1, AKAP14, AKAP5, AKR1A1, ALB, ALOX15B, ALOX5, ALOX5AP, ALX1, ALX4, AMIGO2, AMPH, AMY1A, ANGPTL5, ANGPTL6, ANKDD1B, ANKK1, ANKS1B, ANLN, AP5M1, APC2, APOB, AREG, ARF5, ARG2, ARHGAP19, ARHGAP39, ARHGAP44, ARHGEF38, ARHGEF4, ARHGEF5, ARID3C, ARK2C, ARL10, ARL3, ARL4C, ARMC2, ARMC3, ASB10, ASB9, ASCL4, ASIC5, ASIP, ASPA, ASPDH, ASPM, ASPNAT, ATP6V0D2, AURKB, AVPR2, AXDND1, B4GALNT4, BAG3, BARD1, BARX2, BATF, BBS5, BCAN, BCAS1, BCL11B, BCL2L14, BCL6, BCORL1, BEND4, BHLHE40, BHLHE41, BHMT2, BID, BIN1, BIN2, BIRC5, BLACAT1, BLM, BMAL2, BMP3, BNC1, BNIP3, BORA, BPIFB2, BPIFB3, BPIFB4, BPIFB6, BRCA1, BRINP1, BRINP2, BSPRY, BTBD18, BUB1, BUB1B, C1QTNF3, C1QTNF7, C1QTNF9B, C5, C7, CA2, CA9, CACFD1, CACNA1C, CACNA1G, CACNA1I, CAD, CADPS, CALB1, CALML3, CALN1, CAMK2B, CAMKK2, CAPSL, CASQ2, CASR, CASS4, CBLN2, CBX2, CBX5, CCDC112, CCDC148, CCDC81, CCDC91, CCDC93, CCKAR, CCL26, CCN3, CCN5, CCNA2, CCNB3, CCNF, CCR4, CD2, CD244, CD247, CD300LG, CD38, CD3D, CD8B2, CDC42EP4, CDC6, CDC7, CDCA2, CDCA3, CDCA7, CDH5, CDK1, CDK18, CDK2, CDK5R2, CDT1, CELA1, CENPA, CENPE, CENPF, CENPH, CENPI, CENPL, CENPM, CENPO, CENPQ, CENPS, CENPW, CERS6, CFAP70, CFAP77, CFH, CGRRF1, CHAF1A, CHAT, CHEK1, CHGA, CHKA, CHRAC1, CHRNA4, CHRNB3, CHRNB4, CHRNG, CHTF8, CILP2, CIP2A, CKAP2, CKAP2L, CKB, CKS1B, CLASP2, CLCNKB, CLDN11, CLDN9, CLEC18B, CLEC5A, CLIC5, CLIP4, CLMN, CLRN3, CLVS1, CNDP1, CNN2, CNP, CNTLN, CNTN2, CNTNAP4, COBLL1, COCH, COL15A1, COL17A1, COL18A1, COL26A1, COL28A1, COL4A4, COL6A1, COL6A2, COL6A3, COLQ, CORIN, CPA6, CPAP, CPEB1, CPLX4, CPM, CPN2, CPNE9, CPS1, CR2, CRABP1, CRABP2, CRAT, CRB1, CRHBP, CRIM1, CRISP2, CRNN, CRY1, CRYBB1, CSRP3, CTHRC1, CTLA4, CTNNA3, CTSG, CUX2, CWH43, CX3CR1, CYP27C1, CYP51A1, CYSRT1, CYTL1, DAAM1, DACT2, DAW1, DBN1, DCK, DCLK1, DCTD, DCX, DDC, DDX43, DECR1, DENND5B, DEPDC1, DEPDC1B, DGKH, DHCR24, DHFR, DHODH, DHX33, DIO3, DIRAS2, DKK2, DLG2, DLGAP5, DLK2, DMD, DMTN, DNA2, DNAH11, DNAI2, DNAJB5, DNMT3B, DOCK3, DOK5, DOLPP1, DOT1L, DPP4, DPYSL4, DRC12, DRC2, DRC9, DRD3, DRD5, DRGX, DSC1, DSCAML1, DSCC1, DSG4, DSP, DTNA, DUOX1, DUSP4, DUT, DYNLT1, DYSF, E2F2, E2F7, ECT2, EEF2K, EFCAB11, EFCAB6, EFNA2, EGF, EGLN1, EGLN3, EGR4, EHBP1L1, EIF5A2, ELFN1, ELFN2, ELMO1, ELOVL2, EMCN, EME1, EMILIN3, EML5, ENDOU, ENO2, ENPEP, ENPP1, EPCAM, EPHA1, EPHA4, EPHA7, EPHA8, EPHB2, EPX, ERBB4, ERCC6L, ERG, ERMN, ERP29, ESCO2, ESPL1, ESPNL, ESR2, ESRP1, ESRP2, ETNK2, ETV4, EVA1C, EXO1, EXOC3L1, EYA2, F2RL3, FAAP24, FAIM2, FAM131A, FAM13A, FAM169A, FAM89A, FANCF, FANCI, FASN, FAT2, FAT3, FBL, FBLIM1, FBLN1, FBLN5, FBN3, FBXL13, FBXO47, FBXW7, FDXR, FECH, FEM1C, FEN1, FEZ1, FEZF2, FGB, FGF13, FGF19, FGF3, FGF5, FHAD1, FHIP1A, FHL1, FHL2, FHOD3, FIBIN, FIGNL2, FNDC1, FOLR3, FOS, FOXI3, FOXM1, FOXP4, FREM2, FRMD8, FRY, FSCN1, FSTL4, FSTL5, FUT9, FXYD2, FZD10, FZD3, GABBR2, GABRE, GABRG3, GABRP, GABRQ, GABRR3, GAD2, GADL1, GALR2, GAS2, GATA2, GATA4, GATA5, GATM, GBE1, GCLC, GCNA, GDF5, GDF7, GDPD4, GFAP, GFRA3, GINS2, GJA1, GJA5, GJB6, GJD2, GJD4, GLDC, GLIPR2, GLP2R, GLRA2, GLRB, GMPR2, GNB3, GNG11, GNMT, GP1BB, GPHN, GPLD1, GPNMB, GPR174, GPR27, GPR37, GPR50, GPRIN1, GPRIN2, GRB14, GRB7, GREB1, GRIA3, GRIK3, GRIN1, GSC, GSG1, GSTT1, GTSE1, GUCY2C, H2AJ, H2BC17, H3C1, H3C10, HACD1, HAO2, HAPLN2, HAPLN3, HAUS1, HBE1, HCN1, HDAC9, HDC, HGF, HHLA2, HIF1A, HLF, HMGA2, HMGB2, HMGCS2, HMGN5, HOMER1, HOXB7, HOXC10, HOXC9, HPSE, HPSE2, HRAS, HRH3, HSD17B2, HSP90AA1, HSPA8, HSPB2, HSPH1, HTR2C, HTR4, ICA1, IFI27L2, IGF2BP1, IL11RA, IL17A, IL17RD, IL18, IL18RAP, IL2RA, IL36R, IL9R, IMP4, INHA, INSYN1, IQCM, IRF6, IRX1, IRX4, ISL1, ISL2, ISLR2, ITGA2B, ITGA7, ITGBL1, ITPA, IYD, JAKMIP1, JAKMIP2, JAM3, JAML, JPT1, KAT2A, KCNB2, KCNC2, KCNF1, KCNG1, KCNH2, KCNH5, KCNIP1, KCNJ3, KCNK12, KCNK13, KCNK5, KCNK7, KCNMB4, KCNQ5, KCNS2, KCNT2, KCNU1, KCTD14, KCTD16, KCTD19, KCTD7, KDF1, KDM1A, KIAA0040, KIAA1217, KIF15, KIF20A, KIF20B, KIF23, KIF24, KIF26B, KIF4B, KIFBP, KIFC1, KITLG, KLF11, KLF13, KLHDC3, KLHL29, KLHL3, KLHL35, KNL1, KNSTRN, KPNA2, KREMEN1, KRT14, KRT17, KRT18, KRT24, KRT40, KRT5, KRT6A, KRT7, KRT71, KRT8, KRT9, LACC1, LAD1, LAMA1, LAMA2, LAMA3, LARGE2, LBH, LDB3, LDLRAD4, LEF1, LEKR1, LEPR, LGALSL, LHX4, LHX5, LHX9, LIG1, LIMA1, LIMD2, LIN28B, LIPE, LIPG, LMNB1, LMNB2, LMOD2, LMOD3, LMTK1, LNP1, LNPEP, LONRF2, LONRF3, LOXHD1, LPAR1, LRATD1, LRATD2, LRFN2, LRRC23, LRRC39, LRRC66, LRRC7, LRRFIP1, LTK, LYG2, LYPD1, LYPD6B, LZTS3, MAB21L4, MACC1, MACROH2A2, MAD2L1, MAEL, MAF1, MAMDC2, MAP1B, MAP1LC3C, MAP2K2, MAP3K21, MAP3K8, MAPRE1, MARCO, MASP1, MATN3, MBD3, MBNL2, MBP, MCF2, MCF2L, MCM10, MCM2, MCM3, MCM5, MDK, MEGF10, MEIS2, MELK, MEOX1, METRN, METTL13, MEX3A, MEX3B, MFAP3L, MICOS10, MID1, MIF, MINAR1, MIS12, MKI67, MLC1, MLNR, MLXIP, MME, MMP13, MMP27, MMP9, MOBP, MOCOS, MOGAT1, MOGAT2, MORN3, MPZL2, MRAP, MRC1, MSANTD1, MSC, MSMP, MSRB3, MSX2, MTHFD2, MTUS1, MUC2, MUC4, MUTYH, MYBPC1, MYCL, MYCN, MYCT1, MYH13, MYH15, MYH7, MYL2, MYL4, MYLK4, MYMK, MYO7B, MYOD1, MYOG, MYT1L, NANOS3, NANS, NASP, NBL1, NCAPD3, NCAPG, NCAPG2, NCAPH, NDC1, NDC80, NEB, NEBL, NECAB1, NEFH, NEFL, NEFM, NEIL2, NEK3, NELL2, NES, NFIC, NGEF, NHP2, NHSL1, NIF3L1, NIM1K, NKAIN1, NKX6-1, NMB, NMNAT2, NMUR2, NODAL, NOL4L, NOS1, NOS1AP, NOX1, NOX3, NOX4, NPM2, NPM3, NR4A3, NRG3, NRIP2, NRP2, NSDHL, NT5C1A, NT5DC3, NTN1, NTN3, NTNG1, NTRK1, NUDT12, NUF2, NUSAP1, NYAP2, OBSL1, OCSTAMP, OGG1, OLFML1, OLFML2A, OLIG2, ONECUT2, OPLAH, OPN5, OPTC, OR52L1, OR5AS1, ORC1, OSBP2, OTOF, OTOG, OTOS, OTUD7A, OVOL3, OXLD1, P2RX5, P2RY1, P2RY10, P4HA3, PACRG, PAICS, PANX2, PARPBP, PASD1, PBK, PCDH10, PCNA, PCSK1, PCYT1B, PDE12, PDE2A, PDE4D, PDE6B, PDE6G, PDE7B, PDE8A, PDLIM5, PDXK, PENK, PEX11A, PHACTR1, PHETA1, PHF21B, PHF24, PHKA2, PHLDA1, PHOSPHO1, PHYHD1, PHYHIPL, PI16, PID1, PIF1, PIK3CB, PIK3R6, PIP4K2A, PIPOX, PIRT, PITX3, PKD1L2, PKD2L1, PKHD1, PKIG, PKMYT1, PKP3, PLEK2, PLEKHA5, PLEKHA8, PLEKHJ1, PLK1, PLP1, PLXNA2, PMEL, PNOC, PODXL, PODXL2, POLD1, POLE, POLN, POLR3G, POU4F1, PP2D1, PPARGC1B, PPAT, PPEF1, PPIL6, PPL, PPM1A, PPM1L, PPP1R3B, PPRC1, PRG4, PRKN, PRODH2, PROK1, PROM2, PROX2, PRR18, PRR29, PRR33, PRR5, PRRT1, PRRX2, PRSS12, PRUNE2, PSD2, PSMD3, PSME1, PSRC1, PTGFR, PTK6, PTN, PTPN9, PTPRB, PTPRM, PTPRN2, PTPRU, PTPRZ1, PTTG2, PXDNL, QTRT2, RAB25, RAB2B, RAB36, RAB37, RAB44, RAB9B, RAD51, RAD54B, RALGPS2, RANBP1, RANBP3L, RAPGEF5, RASD1, RASD2, RASGEF1A, RASGRF1, RASGRF2, RASSF10, RAX2, RBBP8NL, RBFOX3, RBM38, RBMXL1, RBP4, RCC1, RCSD1, RDH10, RDH8, REC8, RELL2, RELT, RFLNA, RFX4, RGS16, RGS20, RGS22, RGS6, RHOBTB1, RIBC1, RIF1, RIMBP2, RLBP1, RNF168, RNF182, RNF208, RNF32, RNF43, RNFT1, RNH1, ROPN1L, RPA2, RPS6KA2, RRM2, RSKR, RSPH10B, RSPO1, RTN1, RTN4RL1, RTN4RL2, RUMY1, RUNX3, RYR3, S100A14, SACK1C, SACK1D, SALL3, SAPCD2, SARDH, SARM1, SAXO2, SBK3, SCG2, SCHIP1, SCLT1, SCML4, SCN1A, SCN2A, SCN5A, SCRT2, SCUBE1, SCUBE2, SCUBE3, SEC14L2, SEC61A1, SELE, SEMA3A, SEMA7A, SEPTIN2, SEPTIN3, SERINC4, SERPINB5, SERPINC1, SERTM1, SEZ6, SEZ6L, SFN, SFR1, SFRP1, SFRP2, SFRP4, SFTPA2, SGCB, SGCD, SGK1, SGK2, SGO1, SH2D1B, SH2D4B, SH2D6, SH3BGRL, SH3D19, SH3TC1, SHD, SHISA6, SHISA9, SHOX, SHOX2, SHQ1, SHROOM1, SIM1, SINHCAF, SKAP1, SKIDA1, SKOR1, SKOR2, SLBP, SLC12A5, SLC13A1, SLC17A6, SLC17A9, SLC19A3, SLC22A13, SLC22A4, SLC22A7, SLC25A42, SLC2A14, SLC30A2, SLC35D2, SLC35D3, SLC35G2, SLC38A11, SLC45A2, SLC45A3, SLC4A10, SLC4A5, SLC52A3, SLC6A11, SLC6A12, SLC6A14, SLC6A17, SLC6A7, SLC7A14, SLC8A2, SLC9A2, SLC9A4, SLCO1A2, SLITRK1, SLITRK4, SLITRK5, SMC2, SMIM24, SNAI1, SNPH, SNRPN, SORBS1, SORD, SOST, SOSTDC1, SOX11, SOX18, SOX4, SPATA22, SPIC, SPR, SPRY4, SPTBN2, SQLE, SRRM3, SSPN, SSTR4, SSX2IP, ST18, ST3GAL1, ST6GAL2, ST6GALNAC4, ST6GALNAC6, ST7, ST8SIA1, ST8SIA2, ST8SIA3, STAB2, STAP1, STARD9, STEAP2, STK16, STK17A, STK39, STMN1, STMN2, STMN3, STON2, STRA6, SULT1C3, SUSD3, SUSD4, SUSD5, SVOP, SYN2, SYNDIG1, SYNDIG1L, SYNGR3, SYT14, SYT16, SYT4, SYT9, SYTL2, SYTL3, TAAR1, TAC1, TACR1, TAF4B, TAL2, TARP, TAT, TBC1D4, TBC1D8, TBKBP1, TBX20, TBX22, TBX5, TCF21, TDP1, TECRL, TEK, TEKT3, TENM2, TENT5B, TERT, TEX30, TFAP4, TG, TGFBR2, TGIF2, TGM3, TGM6, THOC3, THPO, THSD7A, TIMELESS, TIPARP, TIPE1, TIPE3, TK1, TLCD2, TLL1, TLL2, TLR2, TM4SF1, TMC2, TMC5, TMED6, TMEM121, TMEM132C, TMEM156, TMEM240, TMEM244, TMEM252, TMEM255A, TMEM255B, TMEM35A, TMIGD2, TMOD1, TMPRSS11D, TMPRSS7, TMSB15B, TMSB4X, TNFRSF14, TNFSF13B, TNNC1, TNNT2, TNNT3, TNR, TNS4, TOB1, TOP2A, TOX, TPBG, TPD52L1, TPM1, TPX2, TRAIP, TRARG1, TRAT1, TRHR, TRIB2, TRIM29, TRIM36, TRIM66, TRIM71, TRIP13, TRPC3, TRPC6, TRPM1, TRPM2, TSEN15, TSKU, TSPAN18, TSPAN9, TSTD1, TSTD2, TTK, TTLL7, TTN, TTYH3, TUBA1A, TUBAL3, TUBB2B, TUBB6, TWIST1, TWIST2, TYMS, UBE2U, UCHL1, UGT2A1, UGT8, UMODL1, UNC13A, UNC13D, UNC5C, UNC79, UNG, UPK1B, UPK3A, UTS2, VANGL2, VASH1, VCAN, VEGFA, VILL, VIP, VPS26B, VSIG1, VSTM2A, VWA2, WDHD1, WDR18, WDR31, WEE1, WIPF1, WLS, WNT10A, WNT11, WNT2B, WNT3, WNT8B, WNT9B, XRCC5, YDJC, YPEL2, ZC3H12D, ZIC2, ZIC4, ZMYND19, ZNF395, ZNF804A, ZP1, ZP4
Column: 12864_2025_11654_MOESM4_ESM.xlsx-Stage4-Table_S2_The_Identification_and_K-means_clustering_of_stage-specific_genes

Paper: PMC12070674 (part 1 of 2)
